Gene lists read by software from the paper's tables and supplementary files (Rummagene). Names were converted to human gene symbols, whatever the organism studied; row order is not kept.

Genes (12): ACTR3 WASL ARPC2 WASF1 CTTN CYFIP1 ARPC4 ARPC1A ARPC1B ARPC3 ACTR2 ARPC5
Column: v1.xml-Table_2-ARP2_3_Complex_Signaling_Pathway_Transcripts

Paper: PMC5288270
